Gene lists read by software from the paper's tables and supplementary files (Rummagene). Names were converted to human gene symbols, whatever the organism studied; row order is not kept.

Genes (1626): TMEM266, CNKSR3, ARHGAP29, NEIL3, SPIB, BCO2, G3BP1, TASOR2, USP40, STAMBP, CIB4, ATRAID, NTRK1, MS4A15, COL11A1, PLEKHF1, DPP3, ALG9, NGLY1, DOCK8, VASP, SYNE1, OR1L8, SPMAP2L, IYD, TSR1, ARHGEF18, ARHGEF10L, BRMS1, MTREX, KMT2D, DAGLA, FCRL2, SSTR5, RIF1, DPP9, PPM1K, ABTB2, ACSL1, TTC22, DEGS1, ILDR2, UNC13A, RTL1, TENM2, COL22A1, IER5L, ZMYM6, SLC25A13, ZNF311, KLF5, VPS52, ASIC5, DHX15, KAT6A, ZC3H6, NBR1, ECI1, ABTB3, DUOX2, ADCY8, MGAM2, FAM149A, CCDC178, LAPTM4B, ATP10D, GIGYF1, CYP2W1, NAT10, TRIM24, CD3D, PPARG, CSPG4, FAM110B, OR5K1, DCAF8, RHOBTB2, ABHD17C, PRR11, N4BP2, ALMS1, SALL4, NUTM2F, ZNF672, OPTC, PHLPP1, SETD1A, OR51G1, ARHGAP6, LRIG3, GAS1, SLITRK4, SLC16A5, NKPD1, FGFR1, GDF10, CCDC70, CDK5RAP2, INTS2, GSTP1, TSEN54, MYO5B, ZNF852, CCDC88C, ASMTL, ARHGAP9, ELL3, EPB41L4B, SIPA1L3, AFG2A, BRME1, TGS1, STX7, RCBTB1, REC8, VWA3A, SFI1, FCER1G, RPH3A, LAMB2, ANKRD24, CLASP1, LAMB1, IK, ESCO2, HSF4, IL16, BASP1, PUS7L, ATP5MC3, IDE, FSD2, CIC, CAPG, COPG1, NCF4, SOWAHC, SARDH, ARHGAP27, CDH17, DRD5, MRGPRG, ARHGEF17, FCRL5, FHIP2B, FLT3, BUB1, SBNO1, RASGRF2, ALPK2, LHX2, LRRC26, PARD3B, TNXB, CLSTN1, UBR4, ZIC5, CDHR3, DMRTA1, CD93, NIFK, TRARG1, RRAS, NT5E, ORC1, SCAF8, CCL25, PHLDA1, ABCA7, MYO15B, FGA, AGA, F11R, PIM1, POLI, MSX2, POLR3H, OR4N5, SERPINH1, CILP2, FMN2, ANKRD42, RLF, TGM6, ENDOU, USP4, PLD2, PLEKHS1, SMARCC1, CYTH4, TMEM121B, SLIT2, CDH9, C7, NYAP1, ENOSF1, CHDH, ZNF462, PKD1L1, DBNL, HIPK2, VPS72, LTBP3, GRAMD4, MED24, TMEM71, ARSF, METTL15, APOL2, ILF3, RNASEH1, HMGCS1, PLCB2, CEP170B, CASZ1, MMP11, FAM193A, PRSS57, PPL, NCKAP1L, GABRG2, TECR, NIBAN3, PLIN3, PLP2, ANKZF1, DYNC2H1, XPNPEP1, SETD1B, PRR22, PDE11A, ALDH1B1, MROH2A, FBN3, CNBP, DNAAF3, PTPN7, TNRC6A, SIGLEC11, YIPF1, ZNF521, TPPP, DARS1, HIRIP3, C9orf85, PKD2L1, MAN2B1, CREB3L4, AFF3, CEP126, ZNF454, CFAP74, CLPB, CNOT6, UTP6, HOXB13, HEG1, TXNDC2, ZNF540, NECTIN2, NXF2B, CENATAC, WDR74, OTULINL, H1-7, LAMA4, PARP9, DLX2, FUBP1, YJU2B, GALM, EIF5, COL4A4, CIRBP, TPO, PICALM, DNAH9, SOD3, ZNF227, CIMAP1D, USP2, C4B, CARD11, ZNF184, HDAC5, C18orf63, SEMA4D, KRT12, SELPLG, TTBK1, NOA1, IER5, MICAL2, IDH3B, L2HGDH, SIPA1L2, LARP1B, SYNJ1, TENM4, RAB11FIP1, KIF3C, IGFLR1, PACC1, TOP2B, MAP3K12, GRIN2D, CHD6, MPDZ, SPTBN4, TMPRSS11D, HAUS5, TERF2IP, NRG3, TJP3, MED15, SERPINA12, CEP290, OR10Q1, PROM2, ERBB2, RAB34, KCND3, FTCD, CLEC5A, KANSL1, AMT, TTC4, DPYD, RNF169, CTSK, RANBP3, CAPN2, ARB2A, CASP3, POU3F1, SFPQ, MMACHC, MMP3, NUB1, PIGP, TMPRSS9, ANK2, PTPRO, AUNIP, PPP1R10, FLNC, ROBO4, IMPG1, DUSP2, TTC12, NUDT5, TTC21B, PHYHD1, KIF18B, ZBED4, TNFRSF21, MAP1A, TMEM235, ABCB4, ZFP42, SLC6A18, UQCRC2, VAMP7, FBXO38, SCUBE1, NEK7, SPATA31E1, CCL7, ADAMTS14, DHCR7, LRRC43, PHLDB1, NT5DC1, BAIAP2L1, KLC3, MUC17, KIF1A, NF1, ABCG4, TMEM225, ARMC9, SLC25A23, GRIN2A, CUBN, SAMD3, GCA, NUDT14, ARHGAP11A, TNR, ZAN, ARHGAP10, B4GALNT3, CCDC107, SOCS3, CDH15, KDM1B, HDGFL2, AANAT, MMP28, THADA, CDH18, ROR2, TST, DEUP1, KCNJ1, KRT73, ZNF75A, SLC7A14, ITGB8, IGSF8, PLEKHG5, CAPN14, PI16, CBARP, XRCC3, CACNA1H, SPTBN2, QDPR, CAPN9, ONECUT1, MAST2, SLC38A1, PAPLN, IGSF10, HHIPL1, ZNF226, GJA8, DDX60, FXR1, RSPH9, FBRSL1, LCT, CHIA, CSF2RB, MGST3, MVK, REEP3, MMRN2, RGR, A2ML1, PCDHGA1, CFAP221, OR14J1, CNOT12, MAPK12, EPB41L5, DOK1, DCUN1D5, RBM41, CARMIL2, FBXO22, KIF13A, CDC73, SLC38A10, RWDD2B, FBXO7, RYR1, VENTX, C2CD3, GTF3C1, PCID2, PLXNA2, ARHGAP45, PCCA, MYOCD, SLC22A14, ARMH2, VDAC1, SCRIB, WDR53, PNP, VDR, VWA1, POM121L2, CCDC88B, HYDIN, BAHCC1, FAM76B, ZNF497, CC2D1A, FDX1, DLD, ZFP1, BTN1A1, SIMC1, USH2A, SFSWAP, RARS1, ADAM23, CLN3, TRPM3, ZEB2, GTF3A, HAP1, PASK, IPO13, ZNF274, TMED9, PYCARD, KCNS3, GUCA1C, CERS3, TMEM216, PLD1, ICE1, RECQL4, ANO7, ERBB3, TNFRSF1B, FARP2, COQ3, TMEM45A, ARHGDIB, PLCB3, IRF2BP2, ILF2, IQCN, MINK1, NPTXR, RPGRIP1, ZGPAT, CLEC18C, BIVM-ERCC5, BCAS3, GAB1, TENT5A, PAMR1, TRPM2, C6orf15, MPP2, ATP1A2, SEC16A, ANP32B, HECTD4, QSOX2, DPP7, PTPN5, DNPEP, MDN1, MYBPC3, UBA5, DQX1, CRACR2A, CDH23, TPCN2, SLC4A1AP, QSER1, SMIM20, SMG7, CRTC3, ARID1A, INTS6L, CLEC3B, SLC22A31, COA8, KBTBD6, RGS9, IRAK1BP1, MCF2L2, TMEM130, SH2D5, BPI, TLR6, POMT1, CDH12, TBATA, TCF25, TMEM237, IL2RB, PPFIA4, OBSL1, MMP12, FCGBP, CMTM2, ADAMTS18, IQSEC2, PMF1-BGLAP, EEF2K, GNB1L, HYOU1, SPOUT1, SIPA1L1, SLC44A2, PRDM1, SELE, PRIMPOL, KHNYN, FERMT3, RPIA, MYH7B, NDUFAF4, SKA3, GMPPB, AHDC1, HRNR, CCND1, PMS1, TMPRSS15, KRT24, CRISPLD2, MFAP2, BLNK, FBXL17, FREM2, SVIP, FAT2, LRGUK, RAB44, ABCD3, TMEM229A, TCN2, RIMS2, TTF1, CNKSR1, DCTD, KDSR, NECAB3, PILRA, FMO1, ADAMTS17, TAPBP, MUC5B, PCDH18, PLCD4, FGF4, SEL1L3, HOGA1, IL17RC, CPAMD8, MTCL1, CD300C, CAT, CCT5, IGHMBP2, OLFML2A, RTEL1, CRISP1, RHOBTB3, NOTCH1, OR5B3, OR5J2, TCERG1L, GARIN3, SLC22A9, FZD1, TEKTIP1, GPR137B, GYS1, JAM2, TMPRSS3, INTS6, CCDC54, KLHL18, NEFH, CHRNA6, TCERG1, ZBED8L, CRAT, COG5, LRRC66, AFF1, MED25, NLRX1, MCPH1, CFAP36, LMTK1, RPL22L1, OASL, DNAH17, EPHB6, RND2, DNAH10, SSH1, COG2, LOXHD1, TG, UROC1, CD300LB, IFT172, BEND4, MYO9B, PRRC2C, PRSS50, PLAT, TAC4, CSF1R, DYNC1LI2, HOXB3, ZNF606, FCRL4, ZNF211, TSPYL4, DIDO1, WDR72, RNF216, MAGI3, FARP1, ENPP1, MRNIP, PLXNB2, USB1, RFT1, TLDC2, TNFAIP2, ECE1, METTL25, CCDC97, B3GALT6, ZNF618, BTD, ADCY1, GRIK4, SPINK5, PLOD1, ADAMTS9, PEAK3, COPS3, DEPDC5, TMEM132C, KCTD2, NBN, PLEKHA6, KCP, SHISA8, MASTL, NLRP5, PCMTD2, NNT, LRIG2, RASA1, SLC7A3, EIF1B, ARHGEF39, ADGRE1, PI4KA, RAB11FIP5, FBXW9, MRPL51, BEST1, DIMT1, DDR2, SOAT2, KRT82, POU2F2, ACKR3, FLCN, EPHB3, VPS13D, FRMPD3, PLEKHG4B, ANKRD31, PPHLN1, INTS12, PKD1, MYRF, EFHB, SVIL, CXXC5, CST7, PIWIL2, MTR, ABCC9, CTPS2, MUC6, NPHP1, GAD2, RBM33, TM2D1, ADSL, C1orf162, SLC22A6, BEST2, HGS, DPY19L3, LRRC2, ACOT11, SLC22A10, F11, LTN1, OR52R1, TTN, LINS1, GLB1L2, EFNA3, OR2M7, MAP3K10, HECW2, DICER1, PIGR, DOCK7, LIN37, KIF17, KIF13B, CLDN3, ZNF782, SLC5A10, USP20, C1orf167, USP28, TWIST2, SMC5, LSM14B, CENPF, MAPK13, BPIFA1, ADRA2B, BRD4, SZT2, PLCG2, TTC29, TRAP1, TARS2, LGR6, OAZ1, EBP, USP32, SFRP4, BTBD8, HUS1, TLR5, TRHR, ACAA2, DGCR8, ZNF512B, ITPRID1, FAM3B, IFTAP, TECTA, DUSP1, OR5K4, CMYA5, ZC3H3, GALNT14, TOP3B, C3, RNF213, KRT78, CSH2, CDH8, STXBP5, ITGB4, KCNIP1, USP35, NWD2, PRSS36, ATP8B3, KLHL30, GRM8, PCDH1, ETNPPL, SUPV3L1, GPR37, ENPP3, PTK2, STAB1, NEB, PROSER1, XPO4, TJP2, SPATA17, DCST2, PGC, CRACD, OGFRL1, NOTUM, ATG13, CIAPIN1, KDF1, DIS3L2, COQ9, ANKRD13A, UBA1, SYT17, SCAF11, CACNA1A, PPEF2, NR0B2, CDHR2, RBM20, RET, OR6C76, EXOC7, LAMA1, CEMIP2, KRT86, MYH9, TMEM161A, PRSS21, CDC14B, BRD7, ADAMTS4, GCN1, RAC3, FAM227B, AMIGO1, NPR2, RNF121, SYCP2L, GNL3, B3GALT4, DCDC1, ABCF1, ZNF653, MYO18B, IQGAP2, CEP164, NOTO, STX5, KMT2B, ZNF423, FIGNL1, HSD17B14, ADAMTS2, SLC16A3, CEP295, TTC39B, ODF2L, GARIN2, ATXN7L3, BAIAP3, GDF2, LRRC31, TRABD, LRRIQ3, KLRB1, SYBU, CNTNAP4, CAPN15, CPN2, ABCA13, TEX10, TGM2, KIAA1614, ADAM9, CAPN11, MEX3C, ADSS1, NUP54, SPZ1, PHLDB2, GGTA1, CD163, MED1, OR8D2, CENPK, CELSR2, MAST3, GULP1, MCRIP1, CYP2C9, FAN1, TUT1, FHAD1, ZAR1L, RETREG3, CNGB1, GSG1L, NPEPL1, ALDH1L2, ZIC2, GXYLT1, IRGM, DNAH11, NOP2, MMP7, CHRD, LINGO3, C8orf58, KCND1, TSPO2, NRIP1, CFAP44, PLLP, DNAAF1, SCAMP4, HABP2, ZFTA, CEL, SLX4, RNH1, CPLANE1, HIBADH, BHMT2, ZNF470, ATG4C, ABCB11, AKAP7, KCNT1, CIZ1, NMT1, F2R, CATSPERD, MYO1H, POLRMT, CACNA1E, MDFI, ZMYM2, EIF1AX, DAB2IP, RARS2, ZSCAN2, ABCC3, ENTPD2, TBC1D12, SLC51B, ARAP1, ADAM10, PIP4K2A, LIMS1, ACACB, MCM2, PSEN1, FBXL5, FIZ1, PDE4DIP, SLC6A9, OR2K2, TOR1AIP2, CSNK2B, SEMA5A, CWF19L2, CELSR1, TKT, CEP104, VPS37C, RP1, BRCA2, CRTAP, SNX32, KRT80, LNPEP, PROSER3, BEX2, GET3, FIRRM, ZBTB7A, DDX41, ENO4, STARD5, CDS1, CD84, GUCY2D, RSPH4A, SYCP2, ABI3BP, WAPL, OR6V1, PLCD3, SLC12A4, OSGEPL1, NKAIN1, ARHGEF40, SRP72, OCEL1, TRIB3, SACK1A, LRP1, CCDC185, COL15A1, LDLR, URAD, MASP2, DHX16, MCM3AP, DDX1, SKAP1, NPHS2, SNRPB, SLC15A3, APOBR, RELCH, CDON, MGMT, HIVEP1, PCNX1, TTLL2, GRM6, TUB, MIER2, ABCA2, WDR64, ISL2, PTPRK, NME3, SYT9, HOXC13, HMCN1, COL4A5, PLEKHA4, SLC25A39, PFKFB1, POLD1, HDGF, MCCC1, SLC22A13, WEE1, KCNC4, SLC26A4, PBXIP1, NCAN, P2RX1, XKR5, EZH1, SLC26A3, FRY, EIF2AK2, DNMT1, C19orf53, ANOS1, NLN, WDR86, PIP5K1C, LONRF2, TRIML2, TEKTL1, CNGB3, H1-4, PKHD1L1, PRSS33, ZNF687, MNDA, DKC1, ELMO3, PLA2G6, SLC12A7, ZBTB3, CFAP251, IPCEF1, CLN8, ADGB, ICE2, DNAI3, NPPB, NADSYN1, CASK, SLC26A7, TCF23, OR52E6, FPGT-TNNI3K, ZNF638, SPATS1, SNX8, UNCX, TM7SF3, THSD1, PRR14, PXDNL, WDR59, SDF2L1, ADGRD1, AGPAT2, TAF15, NCOR1, ADGRA3, TEPSIN, MYCBP2, ZNG1E, ABCC6, TRIL, CSRP1, WDR5B, ISYNA1, TIGD3, RNF150, C5AR2, UQCRQ, OR51L1, TNPO3, TRAPPC6B, EGFL7, MYO3A, WNK1, PPIP5K1, FAM186A, MYOM3, MTOR, ANKRD13D, UBN2, TLR3, SLC6A11, ERAP1, HEYL, TRPM6, SPATA18, CARMIL1, JADE2, IL12RB2, AGO4, BDH1, LRRC45, EPHX4, FBN1, SLC13A5, C8orf74, RBM28, TOP2A, KIRREL3, PRKAA2, YARS1, OR6K2, TNS3, MAFA, COL6A2, ATP12A, MMP17, OTUB1, ITGB5, UROD, GK5, ZNF234, EPRS1, RMI1, NCAPD3, ADGRV1, NRG2, SYNM, AP1S2, ZCRB1, POC5, PARN, DNTTIP2, DENND2B, APEX1, TRIM7, NOD2, POLR1A, CAPN12, EIF3K, GPR83, TCOF1, DOK7, CNTROB, ANKRD16, PBX2, SERPINA7, GFUS, ASIC4, SIRT6, SVOPL, ZNF200, ZNF34, SULT6B1, PLEKHN1, GAP43, HAUS6, PTPRU, FBXO15, PWP2, KLHL38, OR1E1, MST1R, CCDC28A, ACIN1, NOAZFP, GPRIN2, ARMH4, SLF2, ZSCAN20, TLN2, MCM8, TRAPPC11, PKD2, AKAP11, MAP9, KIAA1549, HOXA11, SPAG16, AHCYL2, CLCNKB, IL10RA, UCHL1, HSPA14, KIF26A, HIC1, OSBPL5, NKX1-2, RSRP1, SGO2, TPRG1L, ACTR2, RFK, AKTIP, HNRNPR, NAALADL1, DACH2, ERICH3, NSDHL, FGF5, SAXO2, PRR5L, BRCA1, VIM, SLC44A4, HMCN2, DNAH3, WDR46, PCNT, FAM151B, PBK, PROCA1, RRS1, MINDY3, OCA2, DCUN1D1, OR4X2, PRPH, ZNF689, SYNPO, GYS2, TESMIN, ARFGEF3, ARVCF, PDZD2, OR10V1, LAMC3, SPEF2, NMRK1, AARS1, PRX, PYCR1, KIAA0753, IFIT2, ADAD1, OR8K1, DNAJC24, PML, CEP128, SETDB2-PHF11, VARS1, PSMB11, AFDN, EBI3, VSTM2B, GALNT13, GARIN4, C15orf40, LRP8, SLC9A5, MIS18A, ZFR2, COL27A1, C1orf105, ARHGAP21, TIGD7, ARHGAP39, IL21, JAG2, LIMCH1, SYTL3, PCGF6, GPN3, SOX4, TRIM44, ZNF614, PAK1IP1, RRP1B, VPS8, ZNF215, CAVIN3, CALML5, BRAF, WDR49, VWA5B2, UBAP2, DDX4, PKD1L2, CORO1B, CFH, FERMT1, NEURL1, RMDN3, ATP13A4, GPR179, VPS13A, FAM184B, PIK3C2G, GPSM2, PREX1, CKB, MAP4K4, LRP1B, TEP1, NPTX1, BPHL, IQGAP3, RHPN2, FMNL1, KRT3, PSMD3, HUNK, ABHD17A, STARD6, MYH3, MEX3D, ING4, AKAP8, SREBF2, CD34, UMODL1, CPSF1, DDX52, OXCT1, SHANK1, ADAMTS16, PDIA6, ERCC6, JADE1, TMEM38B, KRT76, IL6ST, XG, VPS36, UBXN10, POU4F2, ATP2A1, KAT14, AK9, RAI1, PTGS1, SPATA31A3, FLNA, ATP10B, NLRP10, INTS1, TRA2A, ZC3H4, KDM7A, MGME1, ZNF596, FHIT, ARHGEF37, CTNNA3, ZAP70, PRDM8, PLOD3, PLEKHG2, LTF, TFRC, VWA7, BPTF, RGS12, SLC12A8, GATA6, MAML1, GZMB, EIF3CL, POLR3A, SCML2, MYO10, DGKQ, WDFY3, SEMA3A, UBQLNL, SORBS1, ZNF646, RAG1, ZNF583, ZNF804A, SLC17A4, SERPING1, THEM4, CSF2RA, AZI2, COL6A5, HYAL4, HSF1, KYAT1, TMEM82, FLI1, TFCP2, DZIP1L, GRIN1, PDCD2L, CHRAC1, PIPOX, WDR17, EVPL, POT1, CDNF, TSSK2, DYNLT2B, SPHK1, GLYR1, HELLS, SNTB2, ARHGAP25, ERI2, KIF19, TBX10, MAP2K4, KIF20B, OR6C2, C2orf69, AFG1L, FN1, BIRC3, LIME1, GIT2, VWA3B, LARP1, MANBA, VWF, ADHFE1, MIER1, TMED7-TICAM2, NKX3-2, PEX16, EIF2B3, ROBO3, FAM131C, DNASE2B, TTC23L, FBXO25, FER1L5, GDE1, RNF39, ATM, SCAND3, DOCK6, BCAT2, PARP14, MED14, TRPV6, KIAA0825, EEF2KMT, DNAH14, ASL, DHX38, SLF1, PABPC1, RPAP1, LOC102724428, KIF3A, STK39, HEMK2, NUCKS1, ADCY7, BAK1, SLC16A8, PDE6A, SKA1, ACTB, TNRC18, OR5D18, EXO5, IL20, ZNF837, ALX3, UNC5D, TRPC3, OR10X1, PIP5KL1, HLA-DQB1, NSMCE1, LTBR, SKIC3, WFS1, SSBP4, ITPR1, CAPN8, KRT2, FASN, TNIP2, APC2, LYG1, CENPU, ZFP28, BRINP3, NALF2, CNOT3, MRAP2, PKD1L3, TGOLN2, PNN, NRDE2, C2orf76, CCDC17, EBF2, ELAPOR2, DYSF, OLIG2, ZC2HC1B, SRSF7, SEPTIN9, LPIN1, COL20A1, PARP11, SLAMF9, ZNF280D, ZZEF1, CWC22, GRAMD1C, CDKL4, MN1, NQO2, CNBD1, ALPK1, GTPBP6, SLC11A1, MMADHC, SPIC, NUP205, OC90, ATP6V1B1, TUSC3, CYP11B2, LAMA2, CACNA1S, ADCY3, IL17RB, MXRA8, EGFR, CEP152, MCCC2, CITED2, DSP, SERINC1, SLC18B1, HJURP, SP140, FABP6, PTPRJ, PYGO2, SCN7A, TBC1D1, USP54
Column: 41467_2020_17458_MOESM8_ESM.xlsx-Sheet1-Genes
Caption: To identify predisposing genetic events in CMT genomes, we detected 200**5**  Supplementary Data 5

Genes (485): PIK3CA, LIMCH1, RBM22, FAM135A, MCM9, LRP1B, ZNF804B, EPRS1, DCAF6, MYO5C, MYO1H, LRPPRC, EGF, ROBO3, PRKDC, NALCN, RBBP6, ZNF804A, DENND4C, QKI, ANKMY1, AHSA1, BAZ2B, SIRT1, FAT4, XIRP2, PRLR, AGGF1, SYNPO, RAD51AP2, MTUS1, SEMA3C, OR2G6, PYGB, MXRA5, KIAA1217, PCLO, OR6K2, LIG3, LOXHD1, DSP, MYH6, PTPRC, ADAM20, CHST15, ARHGEF10, PRKAR1A, ZNF536, KCNG1, KRAS, DIP2C, AKT1, ZFHX4, GREB1, PRRC2A, N4BP2, MYO15A, ADD2, CBLB, FBRSL1, BRWD1, BUB1, VWF, XRCC5, FHOD3, OAF, RAD54B, CNTN1, PKHD1, DDX20, EPS15L1, MRC1, BOD1L1, ZKSCAN5, SC5D, RP1L1, ENDOU, TNNI3K, TTN, CABIN1, TP53, SYNE2, RGS12, DMP1, VWDE, DMRTA1, SLCO2B1, SACS, PEG3, GTF3C1, ZBED4, KIF5B, EIF2S3, ZBTB20, PTGS1, PARP14, SSC5D, CACNA1I, CELSR1, CALD1, CDH23, APOB, MN1, ZNF175, HSP90AA1, WDR17, DIAPH3, SAMD9L, COG5, PTCH2, PPP1R9A, FN1, SPTA1, PDS5B, ENTREP1, MIOS, BCL9L, STK32C, STK4, IGSF10, OR5A1, COL24A1, NLRP9, MTMR12, DNAAF1, ERAP2, LRP10, ASPM, ATRNL1, SHISA2, NOTCH1, TDRD12, FAT1, ARSH, SLC38A12, KRT72, DNHD1, XPO1, PRR14L, SYCP2L, SYNE1, ASTE1, CEP152, CWC22, UBR4, LAMA5, PLEKHA4, ACKR3, OBSCN, CDH9, RTL1, DPH1, CCDC18, FSIP2, FHIP1A, PTPRZ1, SLC9C1, ZFHX3, USH2A, KIAA1210, COL6A3, BSN, SIPA1L2, MAP3K19, GKN2, KCND1, CMYA5, GPR22, CACNA1G, PKHD1L1, IGSF21, DNAAF2, EPPK1, DCC, DENR, MGA, DIAPH2, MYH7B, CCDC177, PTPRQ, RELN, HRAS, KCNH4, CCDC180, HEMGN, MLLT3, TRIM47, TNS1, LAMA2, DMXL1, KMT2C, SLC22A15, ARID1A, APOBR, MIS18A, SLC4A3, ZNF142, DNM2, MAPKAPK5, ZNF646, CDH10, MME, CHRNA2, VIM, TACC2, KIAA1671, TTBK1, DHX29, GCC2, PTEN, POLA1, OLFML2A, C5, PCDH15, POGZ, P2RX7, TENM3, PCDH17, TGFBRAP1, NOA1, ADGB, CEP192, HECW2, CSRP2, NPY5R, ZNF234, AGFG1, GAS2L1, SSTR5, CNOT12, WDR49, POLR1B, DOCK1, ANAPC4, ATP7B, SCRIB, USHBP1, ABCA9, KIAA0408, LY6K, ZEB2, MUC5B, UTRN, DNAH7, PARP4, DCLRE1A, FRRS1, NKD2, PPP1R15B, FILIP1, DNAH6, TRPM5, VPS54, PLEKHG3, NCOR2, SEMA6D, ARHGEF5, RYR2, TEX15, COL5A1, CREBBP, MAML2, KIF24, PDS5A, AFF1, MED23, OCA2, ABCA13, CENPF, HOXA10, MRPS2, CREBZF, KMT2D, OR5K4, STK36, TNS3, CDH19, PROX1, RAB38, ARHGEF12, MMRN1, NCKAP5, LRTM3, FBXW7, DSCAM, MAP3K10, SLC6A3, OR14C36, CELSR2, ANKRD17, NKX1-2, CEP170B, MAST1, CLCN6, TEC, LDLRAD3, F5, LRRC66, OR8D4, SULF1, IL4R, TBC1D32, THSD7A, INA, ABCC5, FREM2, SLC4A4, SUSD4, TG, ATR, PPP1R18, LHFPL4, RHOBTB2, HMCN2, KDM6A, FAM114A1, COL18A1, SLC6A8, PSD2, DTHD1, KCNB1, CARD6, MSH4, OTOP3, ATN1, ROBO2, TMPRSS9, TNRC18, DLG2, SEC16A, HMGCLL1, KMT2A, RBM47, CAMTA1, LRRCC1, TRPA1, ANK3, ZMYM1, MIA3, CSMD3, HFE, PLEC, FGD6, LAMA4, SREK1IP1, RIMS2, KLK10, TMTC4, ROBO1, MDN1, BPTF, NUP153, DPP4, SBNO1, CHD9, CPAP, ST18, TMEM132C, CNTLN, GYS2, ZFHX2, ZNFX1, DYNC2H1, APC2, PIEZO2, AHNAK, GRK4, MKI67, TDRD9, HMCN1, RPS6KA6, PPL, ALG12, TMEM70, TPP2, SVEP1, POLR2B, RPL13A, NOTCH3, PIGM, PIGW, SFXN4, PCDH11X, BRD10, COL22A1, SPAG17, ST6GALNAC5, FBN3, SIX3, GSDMC, SFI1, OR51T1, SI, UMODL1, CACNA1H, LRP2, COL12A1, ROS1, HERC1, FASTKD2, PIK3R1, ATAD2, NFX1, RP1, CPNE1, MAP1B, ADCY1, TRAPPC9, CNGA1, PRSS22, CTXN2, AP2M1, CEP290, POLQ, SETD1A, RB1, PLXNB3, PDE7B, PCDH12, PDE3A, P2RX4, IGSF9B, NAV3, PKD1L1, TRPM1, PAM, PITRM1, OTP, HGF, COLEC10, BEST1, GABRG2, OR51B4, USP45, SCN9A, RPGR, CSMD1, RDH13, SZT2, LAMA3, OR10Z1, COPS4, ADAMTSL3, CEP250, SETX, KANSL1, VCAN, GOLGB1, H1-2, DNAH8, NRAP, LAMB1, AOC1, DPYD, ARID1B, MPI, KNTC1, GOLGA4, RIF1, ATP8B1, PRUNE2, ZMYND15, IER5L, DST, AGL, OR2K2, GPR149, TLN2, BRK1, NF1, MCL1, CKAP2L, PLXNA2, DNAJC2, TMPRSS15, RCBTB1, ZNF292, AHCTF1, ATM, TDRD6, FZD7, MYT1L, SPG11, SFRP4, BIRC6
Column: 41467_2020_17458_MOESM9_ESM.xlsx-Sheet1-Gene
Caption: of CMT genomes are compared with those of human breast cancers in Supplementary Data **6**  Supplementary Data 6

Paper: PMC7367841
